Paper: PMC9520620
Source: Rummagene, which extracts columns of genes from supplementary tables. Genes are given as human symbols even where the study used another organism, and not in the table's order.

Column: fnagi-14-987174.nxml--Targets_Regulators_Signaling_pathways
Genes (8): BDNF, CCNA2, HTT, MFN2, PCNA, RANBP10, RASD2, REST
